Paper: PMC5239482
Gene lists read by software from the paper's tables and supplementary files (Rummagene). Names were converted to human gene symbols, whatever the organism studied; row order is not kept.

Column: oncotarget-07-51375.nxml--Gene_Name
Caption: as multiprotein complexes, and given our results showing that the effect of T-ERG on IGF**1**  List of TMPRSS2-ERG interacting proteins identified by mass spectroscopy-based proteomic analysisETV6BCCIPFEVEIF3MCAV1ZNF710ARMC8TRIM27SEC24DCADLARP4CDC42EP1IKBKGNIPSNAP1ATP5J2FLIISCAMP3PYCR2AP2M1ARAFTRAPPC3IARS2
Genes (22): AP2M1 ARAF ARMC8 ATP5MF BCCIP CAD CAV1 CDC42EP1 EIF3M ETV6 FEV FLII IARS2 IKBKG LARP4 NIPSNAP1 PYCR2 SCAMP3 SEC24D TRAPPC3 TRIM27 ZNF710
